Paper: PMC8819063
Source: Rummagene, which extracts columns of genes from supplementary tables. Genes are given as human symbols even where the study used another organism, and not in the table's order.

Column: fcell-10-827691.nxml--Target
Caption: for the top ten genes based on their degree values as potential core targets (**Table 5**)  Putative targets of XML injection in the prevention of myocardial ischemiaPRKCAMAPK3PRKCGPLA2G4AADRB1EGFRPRKCEHSD11B1PPARAADRB2
Genes (10): ADRB1 ADRB2 EGFR HSD11B1 MAPK3 PLA2G4A PPARA PRKCA PRKCE PRKCG
